Paper: PMC5568996
Gene lists read by software from the paper's tables and supplementary files (Rummagene). Names were converted to human gene symbols, whatever the organism studied; row order is not kept.

Column: v1.xml-Table_1-Unnamed_0
Genes (30): DRD4, ASTN2, CDH13, TPH2, ADRA2A, HTR2A, MAOB, TPH1, DBH, MAP1B, SPOCK3, ADGRL3, DDC, NGF, BAIAP2, DRD5, ADRA2C, CTNNA2, MAOA, DIRAS2, DISC1, BCHE, HTR1B, PRKG1, TH, DRD2, ZNF804A, KCNIP4, DRD1, DRD3
